Paper: PMC11831233 (part 11 of 20)
Gene lists read by software from the paper's tables and supplementary files (Rummagene). Names were converted to human gene symbols, whatever the organism studied; row order is not kept.

Column: NIHMS2052781-supplement-5.xlsx-22Rv1_10kb_1336_QIII_genes-22Rv1_10kb_QIII_genes
Genes (1313): POLR2L, ABHD12, MEX3C, XPNPEP3, MOB3C, ZNF629, PHF5A, ADNP2, NRGN, CLK2, YWHAB, CDK16, WDPCP, NR1D2, TNFRSF18, ATP6V1C1, SERINC1, AP2A1, RBBP6, GCN1, ZNF16, GOSR1, MARVELD1, PRRT3, EZH1, ARPC1A, ZFP62, ZNF281, TBC1D24, FBXO22, TRIM28, WDR82, TM7SF3, IQCK, C15orf61, CHTOP, UFC1, TOP3A, ACVR2B, RAF1, RFX7, EPHA10, CRAMP1, DDX5, HOXB13, OPLAH, CCR10, GAREM2, CFL2, TRAF2, CPNE1, FOXM1, PIGM, SRP9, EPC2, ACYP1, ZNF114, E2F3, PSMB2, BCKDHB, RAB3D, PI4KA, SFXN2, ADCY6, GGPS1, POLR1H, PEX26, TMEM160, SRRM2, FAM117B, KLK15, CIAO1, SEPTIN3, ZNF212, ANGPTL4, TRIP11, ZCCHC10, TBC1D32, GK5, HYCC1, TAOK1, SKA2, LRRC37A3, PQBP1, SRSF11, IFFO1, RNPC3, GPKOW, EXOSC5, CAMK1, CYB561D2, HPS1, CHD4, MACO1, DECR1, SDC1, GPSM1, WRAP73, RANBP10, GTPBP6, SRD5A1, RAB39B, CENPL, BKGD, C15orf40, VWA5B2, NKAPD1, KCTD17, ACOT8, ZNF440, CNN3, NHSL3, CCDC43, HIF1AN, PRKD2, PRDX3, RNF111, MRPL42, SREK1IP1, ZNF611, PURA, DUSP16, FAHD2B, ACBD3, GPATCH3, MED14, ST3GAL2, SYT7, NFAT5, PYCR3, SEC14L4, CPSF6, SART3, PANK2, POLR3D, IFT54, CSNK1G1, PRSS21, SEMA4C, EXOSC10, DHX36, CAMSAP2, CCDC150, TMA7, AGAP5, NCBP2, FNTA, SNRPD1, CEBPD, UBE2E1, MAPK9, COLGALT1, PCSK6, MPP1, SYNJ2BP, RGPD8, FBXO25, NDUFA1, IER3IP1, ACTR3C, MTIF2, EAPP, HMOX2, RINT1, FBXL20, RFWD3, NCAPH2, SLC39A9, CEP162, MELTF, MRPS11, DDX27, AGAP4, SUZ12, LENG8, RDH13, ABCF3, HNRNPM, COPG1, SLC25A36, FAAP24, DDR1, GATD1, TRAPPC9, NDFIP1, EML1, UFD1, UBE2L3, YEATS2, FAAP20, ZNF738, RTF2, CKS1B, RARS2, RARA, ALKBH2, INPP5E, PDCL3, BRD8, ETAA1, TSC22D4, ZNF320, ABCC10, ZFPM1, ZNF618, SAP30BP, ATP6V0E1, GM2A, U2AF2, TMEM184B, MED28, PRMT7, POLR1E, DSCC1, TAF13, LUC7L3, SET, MRPS22, MFAP3, PIGW, GTF3C2, TERF1, SPECC1, NF1, ANKRD13C, PTRH1, CNN2, PSMA2, SFT2D1, TRIM7, TPD52, SLC12A8, DUS4L, PYGO1, CHTF8, CTDP1, SPRYD4, SUFU, IGHMBP2, TLN1, RHNO1, GEMIN7, PFKP, C2orf42, CNOT6L, CAMKV, PSD3, ZZEF1, FLII, PSMD2, PBXIP1, PMS2, JOSD1, NUDT16, DHODH, VCPIP1, OST4, PMFBP1, KIAA1549, PDE4DIP, CRELD1, XPO1, ULK1, PLEC, P2RY1, SS18L1, RPS6KA3, SNRPE, MEIOC, TSC2, PHF12, ANXA4, ABR, PGAM2, ATG4B, LIN52, TLX2, NDUFAF7, ZZZ3, INIP, ZSCAN22, OSBPL1A, LAMA5, KRCC1, PPP1R35, GSTCD, TCEA1, LEO1, SPOPL, TNK1, ATAT1, NDUFA3, CNNM3, SELENOK, SEMA6C, ANXA6, KLC4, SENP5, RTL10, USP4, CRY1, SMN1, EPB41L1, MMP11, ZMYM4, RABEP1, GOLGA7, PPP1CB, COA6, KLC2, SNRNP200, SULT1A1, NRBP1, LAMB2, SPTSSA, ARL6IP1, PSMD1, TRIQK, CAMLG, MAP4K2, IDH3B, RWDD4, GSR, ANXA2R, PEX13, NDUFAF3, STEAP1, UBE2V2, EPHX4, TSPAN6, TFIP11, CYB5R4, ENDOD1, ERN1, TEAD2, AP1S3, BRD4, FSD1L, CWC22, ESPL1, NVL, COX4I1, MED1, MAGOH, SPIDR, MAU2, TCIRG1, DERL3, ARMC6, TSEN54, ZNF37A, SDHC, BLOC1S2, ZNF100, UBL5, QRICH1, ECE2, SMYD4, DDX49, ZNF250, RTL6, TIPRL, ZNF384, POGZ, CHD7, GUF1, MSL1, XRCC6, SLC25A11, CRABP2, C19orf25, SRCIN1, SLC39A4, CGREF1, SULT1A2, RNF40, POLR2G, SLC25A29, TRMT2A, ARPC2, TMEM70, GID8, TMSB15B, SURF2, TMEM268, MBD4, TNPO3, CIART, CDK11A, NRDE2, SH3BP2, ZNF354A, TM2D2, ZNF446, ZNF713, ULK3, NUMBL, VEZT, AKAP8L, TSLIG1, KNOP1, NME1, ZNF431, HDAC7, LRATD2, ADGRL1, WIZ, TSPYL2, NSUN3, GNA12, CEP104, FAM185A, CPE, RETSAT, DOCK3, IER3, CBY1, PCLAF, RUBCN, LIMK1, NUDT2, IQCB1, CABP4, PLEKHH3, C3orf62, SEC24C, ZNF880, DGCR6L, COPS3, ODF2L, MFHAS1, ZC4H2, HIP1, CNBP, TRERF1, ZNF598, BMI1, KHDC4, ELP2, LRP12, DERL1, EXOSC2, ACAD10, BCL7A, ADARB1, SNU13, CDKL3, MTOR, KRR1, DIS3L2, MAST3, YTHDF3, USP32, FAM169A, IMP4, PELP1, YIPF2, ANGEL2, GANAB, ZNF736, METTL6, RTTN, PCBP2, SLC25A25, AZIN1, PRICKLE2, TNC, CLHC1, LAMTOR1, USP6NL, KLHL17, PFDN6, RANBP1, TIMM17A, TTC14, HEG1, PPT1, ZFTRAF1, URM1, ARB2A, SNTB2, BTAF1, PYROXD1, RANBP2, SPA17, ATP6V0E2, TBCCD1, UNG, OGT, ZNF7, RABEP2, GCNT1, PPP1R9A, ARVCF, CEBPZ, PDCD11, GTF2H1, POLR1F, SH2B1, ZPR1, HEATR6, CCDC78, IKZF5, ZNHIT6, XKR6, PCGF6, ITFG2, SEZ6, ACAA2, TSEN2, ZNF398, CRIP2, ZNF322, RSBN1, BTBD3, MINDY2, GPR35, SNX2, RBM25, UEVLD, ADAT3, ZNF668, CHMP1B, CES2, MYEF2, C5orf63, ZNF445, TTC13, NPRL3, ZFP14, RWDD2B, SEH1L, LZTR1, NOL8, GPRIN1, SCAMP5, FGD1, ARHGAP12, TMTC4, MSL2, EPS8L2, NXF1, STT3B, PPP2R5D, ANAPC7, UTP4, LRRC37B, CNPY4, TMEM151A, SLC25A32, EXTL2, DENND5A, ADCK2, ZBTB6, WDR89, MTA2, TMED9, R3HCC1, TBCEL, SNAPC3, TMED10, PLTP, SS18, TTC38, LSM14B, ZNF518B, PUS3, LRWD1, HGS, RHPN2, PER1, TCP1, PGPEP1, SLC25A44, SLC6A8, PDCD2L, RBM5, SUPT6H, RTKN, COPS7A, LAMP1, TAF1B, LZIC, MBD6, TMEM9B, ZBTB25, DCTPP1, CWF19L2, EIF3C, GGA2, SWSAP1, GPR137, PEX6, MRPS18A, TRUB2, HAUS6, POLH, ERBB3, HOXC13, LUC7L, UQCR11, MIIP, MTX3, RETREG2, SLC16A7, VMA12, SRCAP, ERLIN1, GRK2, DSP, AARS2, NDUFAF5, TMEM131L, FBXW2, CREB1, INO80D, AGO2, ADA2, TIMM17B, TP53BP1, YJU2B, CAPNS1, STRN3, SLC5A5, MRM3, ZNF714, PDAP1, PEX19, NFE2L1, ACTL6A, MKRN2, OXA1L, H3-3B, GGCT, CARM1, PIP5K1A, DENND5B, DEF6, MTRES1, GDF15, GNPAT, KBTBD4, PUS10, JMY, RPS6KA4, MED25, NOL3, SLC7A6OS, ZDHHC21, SMU1, PIGG, TAF1A, LRP1, CORO2A, STAT5B, KLHDC3, SMYD5, DEDD2, CPT2, ACOX1, DPM1, GRWD1, POFUT3, RILPL1, PRKACA, PRTFDC1, UBR5, ZNF770, RNF25, TIAL1, ZNF253, CHST12, DUS2, BOK, ZNF623, RPUSD3, HNRNPL, POLRMT, TEPSIN, MAPK8IP2, NCOA2, EEIG1, SPOCK1, SPRTN, SUMO3, SIM2, PCDH20, STX18, FYTTD1, TIGD5, IMMP2L, EP400, GLMN, SEZ6L2, GTPBP1, SAT2, FBXW8, SLC20A2, AHRR, SGSH, RAB3GAP1, SLC43A2, MEAF6, MRPS7, DPY19L2, ZFAND6, ARRB1, RNPEP, SNX4, SLC30A1, TXNDC15, DCAF11, PYCR2, SFMBT1, ZNF426, APBB2, RBM6, DHX57, GXYLT1, TDG, GBA2, PGBD2, RBM19, SDHB, EIF2S3, ARFGAP2, CCDC7, H2BC12, CFL1, GAL3ST1, PTGFR, BYSL, BROX, DCP1B, ZHX1, B4GALT5, SS18L2, MICAL1, UBE2E2, EXOSC1, BCL2, RAD51D, CENPV, C1orf35, MAPDA, EMC10, POMGNT1, SPIN1, CYB5R3, TELO2, FBXL17, CHERP, THTPA, TCF4, SLC2A11, IFT20, SMPD2, LEF1, RRP9, BLOC1S4, P3H4, SPATA20, PLPBP, NIT1, PHYH, MC1R, RBIS, WDR4, WIPI2, POLR2K, MARCHF2, NOMO1, PRPF3, IGF1R, COX6C, SRSF9, TRIM32, CDC50A, ANKLE2, RSBN1L, PNISR, WDR62, EMC1, NCEH1, CDK20, BORCS7, C19orf12, FBXO3, CHRNB2, GMCL1, TNPO2, ZCCHC9, MIEF2, SLC35E2B, CA5B, GRTP1, TRMT61A, TNFRSF10A, CDH1, BRAT1, CENPF, MRGBP, MRPL15, TMEM260, FAM120AOS, ERCC6L2, NAP1L4, APPBP2, RUNDC3A, RFC2, WDR73, CHD8, PPM1F, SNRPG, NIPSNAP1, SPRED2, SELENBP1, SUPT5H, LRP8, TMEM116, MICOS10, MDN1, TMEM43, SMAD2, FOXK1, WDR53, GPN3, GTF2H3, LSG1, AJUBA, CWF19L1, LLGL2, BCCIP, PFDN1, RNF19A, SLC5A6, BANP, PPFIBP1, GBE1, TOMM40L, KPNA2, HS6ST1, NOL10, SCYL2, GBF1, TTC1, EVPL, FEM1C, LYRM7, ELMO2, HSDL1, CRYZL1, TUT4, CORO7, YWHAG, TTYH3, PNMA8A, ATAD3A, RANBP3, MRPS17, CCND3, ZNF74, AMN1, RMC1, PLIN3, COPB2, CADM4, SF3A1, ZFAND2A, ZNF605, ANKRD16, PIAS1, TEAD1, MRPS9, CDK5RAP1, WDR47, HJURP, PRRC2B, TOR1AIP1, CMSS1, CLPB, CCT6A, FANCG, TARS3, CDC5L, PXK, ZNF234, TRIAP1, STRN4, PLCB3, ZNF75A, DYNC1LI1, HERC3, CCDC32, HAUS1, DCAF1, TSC1, ENTR1, STK16, RAB3IL1, PRKCZ, FBXO4, MOCS3, LRRC41, CNNM2, ELK1, RAC1, DDX52, MON1A, ZNF273, GPRIN2, NECTIN2, RAB13, PRMT9, GTF2IRD1, DYM, ZER1, BRAF, ZNF789, RPSA2, GPBP1, CCDC137, RAD21, GULP1, RNASEH2A, ZNF780B, ZKSCAN8, ACTR8, MCM8, NME6, RBPMS2, ADCK5, FAM89A, ATP6V0B, NDUFV2, ZBTB37, BPTF, NBPF15, POLR2E, URI1, CLP1, LRRC26, MGAT4B, CYP2U1, PHF14, TVP23B, SARM1, KCTD13, HMOX1, AMOTL2, PGBD5, FOLH1, ZNF2, TAOK2, ZCCHC7, ALG2, HEMK1, CCDC51, KLHL18, DEF8, KCNJ14, RNF207, LETMD1, PURB, PPDPF, NLE1, VAMP3, NFRKB, CKS2, DDX21, ABHD17B, SYCE1L, MTG2, SYNGR1, TMEM245, SNRPA1, PRRG2, PHB1, PASK, PEX10, AP1M2, ADAP2, FCF1, LINGO1, ZSCAN2, GFOD2, SNCG, DBNL, PHF20, CCDC77, LMBR1L, NAA25, MTF1, CAMTA2, HEATR5B, PDZD8, ZNF529, FUS, PPP2CA, GCSH, EIF2B3, DPM2, PPP6C, MISP, AP5B1, IMPA2, ZNF510, PSMB4, THOC5, PACS1, NDUFB5, ZNF721, PAK1IP1, MRS2, CRKL, CNST, DHX16, ZNF716, NT5DC3, AP1G2, NDUFA2, TANC1, PIK3CB, SLC35B3, TMT1B, DOT1L, SLMAP, AFMID, TNFAIP1, SOCS7, MPZL2, UBAP2L, HAUS3, MTDH, TYW5, COA8, BORCS8, INCENP, FAM120C, TICAM1, GNAI2, ZNF263, EARS2, H1-0, NIPBL, ARPC4, GLG1, CBX1, LRRC58, CHD3, ZNF566, PTGR2, CALR, SCNM1, RP2, HIC2, KMT2D, ATAD3B, TMEM238, ASTE1, AGAP6, HMGB3, DPP9, STX8, ZNF589, MED9, GOLGA1, CILK1, TTC31, SETD1B, MIB1, ZNF669, BAIAP2, KDM2B, KLF16, TCEA3, OGG1, PARN, FERMT3, KCNJ3, MICALL1, PNRC1, MARK3, USP21, ERCC3, ATL2, AGPAT3, LDB1, B4GALT2, TDRKH, TRDMT1, NUP58, PEA15, ZNF638, TMEM9, BTNL9, ZNF595, LRRC47, PSMA5, WDR59, G2E3, KAZALD1, AKIRIN2, ZNF502, ITGB1BP1, FBXO41, TMEM65, SAMD10, ADD1, SPIRE1, SETD5, BCS1L, BNIP2, NIFK, ENTREP3, MT2A, GEMIN5, VHL, HMGA1, PHETA1, NDRG3, UGDH, RNGTT, WDR5, CEP135, BAK1, HLCS, BAG1, NDFIP2, NSD3, GRK4, BUD23, RPAP3, UBE2I, ALDH9A1, EIF3A, NCK1, FBXO44, YY1AP1, SPIRE2, MBD1, INTS8, PDE3B, TMEM121, UBE2Z, FBXL16, TSR1, RAB3GAP2, ENOX1, UBE2D4, IST1, PRR14, RB1CC1, DCP2, UBE4A, FMO5, MPHOSPH9, EIF2AK4, ARL16, SPTBN2, MED26, BSDC1, PPRC1, PLAA, NOS3, KIF3A, TBCD, TMEM222, ARK2N, POMZP3, PROM2, NUP43, POLG2, C21orf58, PDPR, TSPAN33, TDRD3, B3GALNT2, GPAT2, RPRD2, ZNF616, ZC3H14, SNURF, TUFM, PRDM10, FEM1A, STYXL1, HNRNPUL1, VAMP4, NBPF20, UNKL, UTP23, OAZ1, NFU1, PWP1, POLM, KLK3, PRADC1, SETDB2, DGUOK, COPS5, MTCL2, FHOD1, NDUFA11, DGKE, TOR1A, ASB6, MMS19, PAQR7, EBPL, RASA4B, GLYCTK, LHPP, HEATR1, MRM2, SNX6, FAM133B, XYLB, HP1BP3, TSR2, NUP133, APBB3, TTBK2, PTBP2, FAM227A, LMAN2L, ZNF607, NFATC2IP, NTMT1, KDM3B, COA3, ZNF708, NUP160, PSMA1, SOS2, MROH6, ELAC1, STX7, DNTTIP1, PSMD6, POLR3C, POLDIP2, PHF23, HYAL2, TTI2, RAB8A, ZBTB22, VARS1, TMEM129, GPS1, GCC1, MCAT, ZNF692, WDR12, MSTO1, NLRX1, SEL1L3, TIMM13, ERLIN2, RIMOC1, ENOX2, INTS1, CYB561A3, ZNF654, SLC26A11, CGN, EIF2B4, GJC1, CDC20, ANKRD13D, EIF4G1, TANGO2, RASGEF1A, BRPF1, DMXL1, PNKP, CXXC1, GBA1, POLR2J3, UBA5, TOP3B, CBFA2T2, PSMC4, GNL3, SIRT3, AMBRA1, SRSF1, NFS1, POLR2D, ZNF419, AGFG1, KIF18B, TERF2, CAMTA1, COPA, ACAD8, DBN1, SNRNP70, FNBP1, TAF5L, LRP5, FAM162A, PACSIN3, ASIC1, SLC60A2, SLX9, EWSR1, NUTM2D, MRPL20, ARF1, CHEK2, SMTN, ST13

Column: NIHMS2052781-supplement-5.xlsx-22Rv1_10kb_1201_QIV_genes-22Rv1_10kb_QIV_genes
Genes (1193): CLCC1, ATP1A3, SNX12, GK, HEMK2, DNAJC24, ATRAID, COQ2, THOC3, CLDN7, CEP89, NPIPA7, ERP44, SCIN, PRR7, PPIG, TPGS1, ORAI1, ALG10B, PPP2R3B, CATSPER2, GPM6A, PSPH, EMB, EFCAB10, CNTLN, MORF4L1, COLEC12, ABHD14A, KCTD3, TBC1D9, BLM, RITA1, ANKRD30B, FKBP14, PCYT2, RLIM, MRPL48, TP53RK, RBBP8, RPL21, CWC25, FBXO7, COQ7, MINDY3, ERCC1, RDH11, FTSJ1, AAK1, GSTZ1, MLX, NUDT5, COMMD7, SLC25A23, NCOR1, ARPC3, ZNF525, FBF1, GGT7, ATXN7L2, RBM15, SLC35H1, ZNF544, RAD51, TNRC18, TM9SF2, TIA1, CIT, TACC2, CWC27, STMN1, SAMD8, PIGB, ARHGAP45, TIMCC, ZFPL1, CDC42EP1, RASA1, DPAGT1, BRCA2, SUMF2, PLEKHA1, ZDHHC16, TRAF6, HOMER2, STXBP5, RABAC1, BTD, GTF2H2C, COQ8B, CENATAC, KANK3, ABRAXAS1, FDFT1, ZNF136, ZNF160, TMED7, SLC27A1, CDC42EP4, MAP2K2, KLHL8, TLE5, PHLDB2, TARS1, ZNF776, COG5, OIP5, PRXL2A, ZNF468, YJU2, HDDC3, MON2, TSSK6, MRPL3, CENPO, PHOSPHO2, TBL2, ASL, LSM10, CHORDC1, GINM1, MRPL19, RNF4, SLC17A4, ARFIP2, MCM9, CAPN10, ZDHHC12, ATG10, ZNF576, ATR, KLHL12, LDHD, CTC1, DARS1, MRPL43, LARS1, DNASE2, CEP120, ZNF765, SLC25A35, PAIP2B, PNKD, VKORC1L1, NPIPA8, TMEM39B, ALPK1, CEP55, GPSM2, ENTPD5, AKR7A3, AP3D1, CCDC34, DIXDC1, FUOM, ZNF579, CIP2A, BCKDK, NAGA, TMEM123, RPL4, NCKAP1, ABCE1, SPG21, SEMA4G, MANSC1, CDC73, FZD2, PRMT5, NCBP3, DNPH1, TRIM56, CENPM, IFNGR2, METTL2A, CNTNAP2, CDC37, AMMECR1L, NCLN, TMCO6, MPP2, SETD7, BTBD9, PIK3C2A, PHF13, GEMIN4, TNNI3, PAQR4, PDZD11, NFXL1, FAM111B, NELL2, WAC, C19orf47, PATJ, ZBED1, LSR, SUMO1, SOAT1, SGSM3, CMC2, YBX1, GINS2, C1orf210, FGD6, FBXO33, SPPL2A, KRABD3, RHEB, PLEKHG3, PAN2, ESCO1, IL17RC, ZNF292, GTF3A, RAD23A, SDHAF1, AUNIP, FLNC, MED19, SUV39H2, PI4K2B, PLEKHB2, PYCR1, PCTP, NDUFB8, ESCO2, SRP72, RAD17, PRORP, SPRING1, UTP14C, MANEAL, B4GALT7, RGL3, ATXN7L3, MRPS30, SDHAF2, ZBTB16, UNC13A, DGCR6, SDAD1, DDHD1, SYP, DCAKD, AKT1S1, CLPP, TMEM25, STYX, SFXN4, NEFH, GADD45GIP1, KIF23, THSD4, AGPAT5, GOLPH3, PLOD1, TAF6, GPHRA, STN1, WDR72, CELF3, CDR2L, CEP250, AKR7A2, STRAP, PKNOX1, SHD, TAF3, RFLNB, GON7, RBM41, BCAT2, RABGAP1L, HSDL2, GEN1, DESI1, ARSG, AGAP2, CLIC1, VPS11, CANX, DNM2, SLC31A1, ZNF385B, BRCC3, KLHL27, TTLL12, CLTB, MRPL21, MRPS15, ZNF165, SLITRK1, FANCM, GCAT, TANGO6, JAKMIP2, DOK1, SYNJ2, FBXL4, XRCC5, ZNF507, NDUFS4, MZT2A, IPO11, HYI, KHNYN, COMTD1, MAFG, BDH2, WRN, ARMC1, TGIF2, DENND11, ZNF764, CSTPP1, SMAGP, HOMEZ, BUB1B, STUB1, COA7, MAP1LC3A, VPS33B, SGK2, CD81, FASN, CEP57, LIG3, PIGO, ING2, PDCD10, HARBI1, RPL28, FBLIM1, RMI2, EIF3D, CHPF2, TSPAN31, GTF2F2, RPS28, IDH1, SEC63, MBOAT7, GNPDA1, ANGEL1, NEIL2, YDJC, LPAR2, ZBTB7A, CHFR, IFT25, MCUR1, DNPEP, TRABD, THAP4, SIAH1, PATL1, TFPT, RPL39L, NKAIN1, CSTF1, MECR, DDRGK1, TPI1, COMMD9, NECAP2, PHF10, PAICS, ALG1, TMEM164, CASP9, INPP5K, CXorf38, PTER, RRP7A, ZNF562, SYS1, ZBTB24, DDX50, SIRAL2, SPECC1L, ANO5, LDLRAP1, RBPJ, TMX1, NCOA6, POTEF, CEP70, DHRS4L2, PDLIM5, THOP1, TOM1L1, NEMP2, TRPT1, ARHGDIA, CYBC1, SPTBN4, ARF3, PLEKHA8, THAP5, RPUSD2, BNIP3, AP2S1, SPCS3, SGTA, ENTPD7, NEK6, YBX3, SLC29A1, CHMP4A, HECTD3, CRNKL1, POLA2, NIT2, NRARP, SMC3, ID2, PPFIA3, SNX19, TTPAL, GATC, UBE2H, ROMO1, ACTR5, PPARA, EED, ABHD18, CIB2, SLAIN2, TMEM243, ADAT1, TRMT2B, ATAD5, CSAD, STXBP4, GAPDH, SMARCD2, YIF1B, PRNP, TCN2, CHCHD5, VCPKMT, YAP1, KIAA0753, PNPT1, ZNF33B, DGAT1, RCOR2, TCF12, OTUD6B, ALG10, OCLN, PDIA5, PXMP4, SCFD2, DRC10, MLLT10, TMEM14C, VRK2, PANX2, RNF139, RBM45, AGAP1, PAWR, COQ4, CCS, CCNB2, MOK, NUCB2, CCNQ, PSMF1, TOR1B, ANO8, CDK13, CNIH1, TRIM52, TMEM62, NDUFAF2, RDM1, CSNK2A3, CHRNA5, LSM4, POMT2, SLC29A2, RNF167, GOSR2, PICALM, RABL2B, MVB12A, HDAC5, DALRD3, SOCS4, TMEM107, OSBPL3, RBMXL1, PARPBP, HES4, YBX2, CLN6, EHF, METTL15, BTN3A2, CORO6, ICAM3, AIFM3, DNAJC14, MBTPS2, LRFN3, RAPH1, TRNP1, FRMD8, ZNF169, SCAF8, ZCRB1, PKIB, RBM14, CD63, SDF2L1, MEX3D, HSPBP1, PTRHD1, CST3, IVD, MAGI3, CYSTM1, GMEB1, PDXDC1, EFHC1, REEP5, DRG2, EEF1E1, BORCS6, PLBD2, CZIB, SELENOM, INTS12, INTS13, TTLL4, TCF3, KTI12, SQLE, NR1H2, UPF1, LRRC8E, KIFBP, MCUB, TRIM38, ZNF791, MAVS, SRF, KMT2C, ZNF587, POLR2J, PRR13, UTP20, PVR, CCDC125, IDH2, SETD9, AP1G1, CENPU, CARD8, EIF3L, EEF2K, PLD2, MEN1, SAR1A, CCDC97, YARS2, TRIM62, COX14, ADI1, CTDSPL2, GSKIP, UBE3A, PSME4, RCL1, SWAP70, TPCN2, MYO5C, MSRB2, ACTN4, HINT3, RSPRY1, CFAP119, ARRDC1, FPGS, TBC1D4, MRPS16, TSPAN8, CARS1, ELF1, ID3, SEPHS2, RNPS1, CHAF1A, PGD, PHC2, KCNK1, AP3S1, DHX40, APPL2, SCARA3, RNF141, MRPL39, KDM5A, EFCAB14, LOXL3, DHX37, COMMD4, ATPSCKMT, HMBS, CENPH, CSTF2, ZNF526, KLHL22, WIPI1, PPIC, NFIB, SDHA, ORMDL2, SLX4, ATPAF2, FOCAD, MPND, TTK, GINS4, DBT, POLR3H, ACAD9, NEMF, ECI1, GIT1, TUBGCP4, NUDT18, TMEM198, CLTCL1, PIAS4, LRRC56, DRG1, CRADD, MRPL23, GET1, CREBZF, ACP2, L3MBTL2, TMEM101, NMRAL1, UBR1, CDC25C, RPL26, CREB3L4, TMCO4, ZDHHC8, MTHFD2, NCAPG2, NAA35, KLHL2, BICDL2, IFT46, SMG1, ATAD2, RNH1, PUSL1, H2AZ1, POLR3A, UAP1L1, PARVA, TTC33, FAM149B1, PUS7L, HACL1, ARHGEF35, ACP3, SYNE4, NRSN2, SIRAL1, ABI1, CASZ1, ZDHHC23, SF3B1, APPL1, AAR2, KIF2C, RBBP8NL, SMARCC2, TTC8, MRPS18B, SEC16A, TRMT61B, ZFYVE16, DNAJC9, COMMD1, PNPO, RGP1, MPDU1, HASPIN, ABHD15, SLC66A1, ARMCX4, FKBPL, EIF3CL, NAALADL2, MED22, DARS2, TAF12, ZMYND19, PTPRF, CDKN2D, SURF4, SCO1, GDF11, OPA3, PKD1, DYNC1I2, BICD2, INPP5B, CPT1A, CNOT1, SPATA33, HCFC1, PTPN6, MBTD1, NR2F2, TUT1, ZBED3, PPCDC, TMCO1, TCF20, PBLD, TDP2, RAB2B, EDARADD, CMPK1, ANKRD9, G6PC3, SUN2, RUVBL2, POLK, ZSWIM9, NPIPA1, STAU1, TINAGL1, DLX1, RELT, ZNF620, NOMO2, COX7A2L, RPL26L1, AGMAT, RHOBTB2, FAM20B, MGST3, PPAT, KLHL20, VIL1, N4BP2, ING4, ZNF414, PANK4, SMARCA5, GNMT, PHACTR4, POC1A, TBC1D13, PRR11, PHB2, LEPROTL1, SRP54, RPS18, MSANTD3, TMEM97, FASTKD2, PRICKLE3, MAPKAPK5, TMEM230, MVK, PIP4P1, NUB1, LARP4B, SC5D, UTP15, NDUFB9, NEURL1, TSLIG2, PLPP6, PES1, SH2B2, CBFB, HOXC9, SLC17A5, LDLRAD3, COPE, FAF1, PRR14L, PLEKHA5, NUDT19, CFD, NCBP1, UAP1, FANCA, SCNN1A, BCLAF3, PLA2G6, SEC24B, MPDZ, PPM1H, DNMT3A, DENND4C, CENPK, AAAS, NUCB1, UBIAD1, CEP152, ALYREF, SLC68A1, USO1, TMEM141, SLC38A12, CHMP6, PCM1, FUNDC2, ZNF786, ACSM3, SMYD2, TIMELESS, CHPT1, ZC3H11A, RPL23A, MGME1, HSPB1, SIL1, WDR31, ARHGEF16, PALLD, UGGT1, ZBTB8B, FBXW9, RRAS2, RAB5B, IZUMO4, ATP6V1C2, RPL13A, POLR3GL, CPLANE1, C22orf39, TUBA1C, DTWD2, AHCY, CDK2, SLC13A3, NDUFB10, KHK, HNF1A, CTNS, MTF2, TMEM45B, LMTK1, SMPDL3A, NAT16, CBS, LRFN1, TAF6L, MIGA1, CEP57L1, FUCA2, CTU2, FOXRED1, ZCCHC17, SNRNP27, COPRS, ABCA3, PHLDB3, SH2D4A, CRB3, RFC5, RUFY3, ERI3, CCDC138, PPIB, DTD2, CSNK1G2, NCR3LG1, DBNDD1, WNT10B, RPF1, STAG1, RBM12B, RNF5, FADS1, TIMM8B, RNF168, TBC1D22A, WDR45B, FLYWCH2, BLOC1S1, SSR3, MSH6, ZG16B, CTSH, SBF1, FAM161B, VPS16, MKNK2, ATF7IP, ERCC8, UCHL3, NUPR1, GTF2H2, PSMB5, PRIM1, ZNF473, WDR11, SEC23B, HYCC2, NMD3, UFSP2, CDIPT, ECD, CUL7, DNAJC6, ATP5MF, AP3M1, TRIM27, UBQLN2, VSIG10, STRN, AGAP4, RBL1, SYT5, SLC31A2, PTOV1, BORCS5, ZNF771, DDX11, LIN7B, WDR13, FBXO5, HIBCH, SIX4, MED7, STARD10, STYK1, ZNF808, NFIA, PHTF1, RCHY1, PGM3, PCMT1, ISCA1, APEX1, YY2, RAB11A, SPC24, CLYBL, ZNG1A, C2orf68, MRRF, SRRM3, WDR74, QTRT1, RPL8, GRK6, NR4A1, DEK, NADK, CYCS, TMEM120B, PPP1R13L, ORC3, PCSK4, MYO1A, USE1, RPL27A, COQ6, HACE1, MARCHF8, PSENEN, MAP2K6, AQP3, PPP1R12C, PGM2, STX17, UBTD2, CENPC, MELK, MEMO1, KIF24, PAOX, IFNAR1, ALAD, CDCA5, PRC1, RNF214, CPLX1, CDC26, TEAD4, KIF2A, HOXC10, C6orf132, ZNF248, OVOL2, GPR162, SDHAF3, CKLF, POLD3, TOX4, DDX59, CCDC167, PLA2G7, KRT8, ITPR2, DHRS4, GNA11, ALKBH3, WARS2, YPEL1, L2HGDH, TLNRD1, RALGPS2, BIN3, BLTP3B, CUEDC2, THOC2, PLOD3, HGH1, POLDIP3, IL17RE, KCTD9, TP53I13, LIMA1, SNRPD3, TKFC, GLRX2, CHP1, LINS1, AURKAIP1, CCDC124, CTPS2, ZNF701, STAM, KIAA0586, TRIM44, PUM2, GMPR, DCXR, EMC2, N4BP3, VPS50, BCL7C, DENND2B, ATG16L2, NFYA, STX5, MTHFD2L, NPAT, GPR108, BET1L, GFI1, GSTM4, PGK1, XRCC2, PLOD2, CWC15, RAB17, PRELID3B, FEZ2, VTI1A, MEGF8, ETFDH, TFDP1, DTL, PLCXD1, AP5S1, ODF2, CXXC4, KLF6, ARG2, SP140L, TMEM143, RIBC2, TMSB10, REX1BD, LIG1, SMAD1, MCTS1, FARSA, FNBP1L, SLC25A45, LPCAT3, ENO2, MOB1A, CHD9, NPM2, TPGS2, ZNF236, CSPP1, TMX2, PROSER3, DDX6, C19orf81, HDGF, SLITRK5, ZNF696, VAV1, DYNLT1, ALG12, HEXA, ZSCAN23, HSPA14, MFSD1, ZNF552, SLC37A4, CNPY3, PFAS, PLA2G12A, GLA, EPS15, PPM1N, CHLSN, MMACHC, ZDHHC2, RAB6A, ZNF71, CCDC25, KAT7, TPD52L2, ESRP2, TIRAP, NIPAL3, CHMP1A, CBLC, MEA1, HCFC2, SIRT5, EHBP1L1, FCHSD1, ZNF677, ABHD13, PAX8, SNX13, KMT2E, GNL3L, MSI2, MAN2C1, D2HGDH, WDR5B, PIH1D1, MPI, DEPTOR, ACOT13, CDC6, DNAJC17, FRY, COG1, NECAB3, PPP1CA, RPS2, SAXO5, PLEKHA3, SPTLC1, KNTC1, FBXO6, BCL2L13, XPOT, SHTN1, SMIM29, ARPC1B, ELAPOR1, SLC2A12, MZT2B, HOOK2, MRPL34, SLC9A1, RNASEH1, IBA57, BTF3, IARS2, RBM12, PLEKHA6, P4HA1, SLC35F6, FAM3C, RMDN1, PSMB7, FAM219B, DHRS13, FBXO11, CFC1, SAR1B, CYP20A1, PGGT1B, GPC4
